Paper: PMC12669961 (part 1 of 3)
Source: Rummagene, which extracts columns of genes from supplementary tables. Genes are given as human symbols even where the study used another organism, and not in the table's order.

Column: develop-152-204735-s1.pdf-1-MUC1
Genes (11): CNTNAP2 COL1A2 DST EBF2 EML5 FBN2 FLRT2 KCNQ5 NFIA NRXN1 ZNF385D

Column: develop-152-204735-s1.pdf-10-Unnamed_2
Genes (27): ACTA2 ADGRB3 ANKRD44 ATP4A ATP4B BICC1 CACNB2 CNTNAP2 COL1A2 COL3A1 DLG2 DSCAM ESRRG FAR1 FGD4 FUT9 KCNQ5 MYH11 NRXN1 PDGFRA POSTN PTPRN2 RAP1GAP2 RIMS2 SLC35F1 SYNE2 TBC1D14

Column: develop-152-204735-s1.pdf-11-PTPRN2
Genes (11): ANKRD44 CACNB2 CD36 DOCK2 FLT1 PECAM1 PLXND1 PTPRC RIMS2 STAB2 STON2

Column: develop-152-204735-TableS1.xlsx-Week_7-Unnamed_1
Genes (183): ADCY2 AFDN AGPAT5 AGR2 ANKRD30BL ARFGEF3 ARHGAP18 ARHGAP29 ARHGAP8 ARHGEF28 ARHGEF38 ARID3A ARID5B ATP11B ATP13A3 ATP8B1 C12orf75 CADPS2 CAMK2D CAMKMT CARMIL1 CD2AP CD47 CD63 CDH1 CDK14 CDKL5 CDKN1C CELSR1 CHKA CHRM3 CLDN18 CLIC6 COBL COBLL1 COL27A1 CPNE4 CST3 CUX1 CXADR DAPK1 DCDC2 DDAH1 DEPTOR DIAPH2 DLGAP1 DNAH14 ELF3 ELL2 ENOSF1 EPCAM ESRP1 ETNK1 EVI5 FAAH2 FAM149A FARP1 FHIT FNDC3B FOXP1 FRYL FUT8 FUT9 GATA6 GMDS GPR39 GRAMD2B GRB14 GRHL2 HIF3A HNF4G HSPG2 IGFBP2 IMMP2L KDM4C KIAA1217 KIF13A LARGE1 LARP4B LLGL2 LMBR1 LMO4 LPP LRBA LRMDA LYPD6B MAGI1 MDK MECOM MOB3B MUC1 MYO10 MYO1D MYO5B MYO5C MYO6 MYRF NDRG1 NEBL NRG3 NTN1 PAK1 PALLD PARD3B PATJ PDCD4 PDE8A PGCKA1 PHACTR2 PIAS1 PIK3C2A PIK3C2G PIK3CB PKHD1 PLA2G2A PLAGL1 PLCH1 PLD3 PLEKHA5 PLEKHA7 PLEKHG1 PLOD2 PPM1H PPP1R9A PRDM16 PRELID2 PTPRD PTPRK RAI14 RALGAPA2 RBM47 REV3L RGL3 RNF149 ROR1 ROR2 RRBP1 RREB1 SAMD12 SEMA3D SH3RF2 SHANK2 SHPRH SIPA1L1 SLC12A2 SLC25A36 SLC38A11 SLMAP SMAD3 SOS1 SOX5 SPIDR SPINK1 SPINT2 SPOPL SREBF2 SSR4 SYT17 TACSTD2 TAF1D TARBP1 TENM4 THRB TJP2 TMEM63A TMPRSS2 TOX3 TPD52 TRIM24 TTC6 UBE2K UMAD1 UNC13C UNC5D USP25 USP34 USP53 VAV3 VCAN WWOX YAP1 YTHDC1 ZDHHC14

Column: develop-152-204735-TableS1.xlsx-Week_7-Unnamed_5
Genes (180): ADAMTSL3 ADK AGR3 AKAP9 ALCAM ANKRD30BL ANKRD6 ANXA1 ANXA11 ANXA2 ANXA3 AOAH AQP3 ARHGAP26 ASCC3 ATP2C2 ATP8B1 ATP9A BAIAP2L1 BCAM C1orf56 C3orf52 CADPS2 CARMIL1 CAST CCDC88C CCN1 CCNL1 CD2AP CDH1 CEMIP2 CERS6 CFTR CHD2 CHST15 CHST9 CLDN4 CLDN7 CLIC6 CMIP CNTN4 COL4A5 CRIM1 CSMD1 CSNK1G1 CSTPP1 CTNNA3 CTNND1 CUX1 CYP51A1 DAPK1 DLK1 DOCK1 EGR1 EIF1 EIF5 ELF1 ELF3 ETS2 EZR FBN2 FBXL2 FGFR2 FHIP1A FOS FRAS1 FRMD4B GABRB2 GLIS3 GLUD1 GPC3 GRB14 GRHL2 H2AC6 IER2 IKZF2 JUP KIAA1217 KLF5 KRT19 LAMA5 LAMB3 LGR4 LIMK2 LLGL2 LMO7 LNX1 LPP LRBA LRP4 LYPD6B MACC1 MALT1 MAML2 MAP3K5 MAST4 MCTP2 MDM2 MEIS2 MLLT3 MPP7 MSI2 MTUS1 MUC16 MYOF NAALADL2 NDFIP2 NEBL NECTIN1 NHSL3 NRXN3 NTN1 NUDT4 OCLN PABPC1 PARD3 PATJ PBX1 PDLIM1 PERP PHYHIPL PITPNA PKP4 PLEKHA5 POF1B PPP1CB PPP4R1 PRKCH PTPN13 PTPN14 PTPRZ1 RAB11FIP1 RAC1 RAD51B RALA RBM39 RBMS2 REPS1 RND3 RREB1 RUNX1 SAMD12 SAT1 SDK1 SERINC5 SH3RF1 SHANK2 SIM2 SKAP2 SLC1A1 SLC1A3 SLK SORBS2 SOX5 SOX6 STK38L STK39 SUSD6 SVIL SYNE2 SYTL1 TACC2 TACSTD2 TBC1D8 TCF7L1 THSD4 TMPRSS4 TP63 TRIM29 TRPC6 UBC UST UTRN VMP1 WDR26 WWC2 YAP1 YBX3 ZMAT4 ZNRF3

Column: develop-152-204735-TableS1.xlsx-Week_7-Unnamed_9
Genes (175): ADGRB3 ADGRL3 AFF3 AKAP12 AKAP6 AKT3 ALK ANK2 AOPEP APBA1 ARHGEF28 ASTN2 ATP11A ATP8A1 ATRNL1 AUTS2 BICD1 BNC2 CACNA1B CACNA2D1 CADM1 CADM2 CADPS CAMK4 CAMTA1 CCDC171 CCDC88A CCSER1 CDH2 CDH24 CELF3 CELF4 CEP170 CHL1 CHRM2 CHRNA7 CLASP1 CLASP2 CNTNAP2 CRACD CTNNA2 CTNND2 DCC DCLK1 DCLK2 DCX DLC1 DLG2 DLGAP2 DMD DNM3 DOCK10 DOCK4 DOK6 DPP6 DPYD DPYSL2 DPYSL3 DPYSL5 DSCAM DST DYNC1I2 ELAVL2 ELAVL3 ELAVL4 EML5 ENOX1 EPHA7 ERC2 FAM163A FGF13 FHOD3 FMN2 FNBP1L FRMD4A FRMD5 FRY GAB2 GABRB3 GAP43 GARNL3 GNAO1 GPR137C GRK3 HAND2 HEATR5A HOXD3 JAKMIP2 JAZF1 KALRN KAZN KCNQ5 KIF1B KIF21A KIF5C L1CAM LINGO2 LRRTM4 LSAMP LUZP2 MAGI2 MAML3 MAP1B MAP2 MAPK10 MAPT MEIS1 MYEF2 MYT1L NALF1 NBEA NCAM1 NCAM2 NCOA7 NELL2 NFASC NLGN4X NOL4 NRG1 NRSN1 NRXN1 PCLO PHACTR1 PLD5 PPM1E PTBP2 PTPRG PTPRS RAB3C RALYL RAPGEF6 RBFOX2 RBMS1 RBMS3 RIMBP2 RIMS1 RIMS2 RNF24 RYR2 SCN3A SCN9A SEMA6D SEPTIN6 SGIP1 SLC5A7 SLC8A1 SLIT3 SNAP91 SRRM3 SRRM4 ST6GALNAC3 STMN2 SYN2 SYNPO2 SYT1 SYT14 TCF4 TENM2 TMEM178B TNIK TNPO1 TOX TRIO TTC28 TUBA1A TUBB3 UNC5C UNC79 UNC80 XKR4 XYLT1 ZEB1 ZNF536 ZNF704 ZNF804A

Column: develop-152-204735-TableS1.xlsx-Week_7-Unnamed_13
Genes (186): ADCY2 AFF1 AGR2 ANLN ARHGAP11A ARHGAP11B ARHGAP19 ARHGAP8 ASPM ATAD2 ATAD5 ATL2 AURKB BARD1 BRCA1 BRIP1 BUB1 BUB1B C12orf75 C21orf58 CADPS2 CCDC18 CCNB1 CCNF CDC25C CDC27 CDCA2 CDCA8 CDK1 CELSR1 CENPC CENPE CENPF CENPK CEP128 CEP192 CEP43 CEP70 CHEK2 CHST9 CIT CKAP2 CKAP5 COBL COBLL1 COL27A1 DAPK1 DBF4 DCDC2 DDAH1 DEPDC1B DIAPH2 DIAPH3 DLGAP5 ECT2 ESRP1 EXPH5 EZH2 FAAH2 FAM111A FAM149A FANCI FARP1 FDFT1 FUT9 G2E3 GMDS GPR39 GPSM2 GRB14 GRHL2 GTSE1 HMGB2 HMGN2 HNF4G IFT122 IQGAP3 ITGB3BP KIAA1217 KIF11 KIF14 KIF15 KIF18A KIF18B KIF20B KIF22 KIF23 KIF2C KIF4A KIF7 KIFC1 KLF5 KNL1 KNTC1 KPNA2 LGR5 LMO7 LNX1 LRBA LYPD6B MECOM MELK MID1 MIS18BP1 MKI67 MMS22L MNX1 MYO10 MYO5B MYO5C NCAPD2 NCAPD3 NCAPG NCAPG2 NDC1 NDC80 NEMP1 NRG3 NSD2 NSUN7 NUF2 NUP107 NUSAP1 OSBPL10 OVOL2 PATJ PDGFC PHACTR2 PIK3C2G PKP4 PLA2G2A PLCH1 PLEKHA7 PLEKHG4B PLOD2 POLE2 POLQ PPM1H PRC1 PRELID2 PRIM2 PRR11 RACGAP1 RAD51B RALGAPA2 RBM47 RGL3 RGS3 RHEB RRM2 RTKN2 RUNX1 SAMD12 SASS6 SCLT1 SEMA3D SEPTIN9 SGO2 SH3RF2 SIM2 SLC12A2 SLC38A11 SMC4 SNX5 SPC25 SREBF2 STIL STK17B TACC3 TESK2 TJP2 TMPO TOP2A TPD52 TPX2 TRIM59 TTC6 TTF2 TTK UNC13C UNC5D VRK1 WEE1 WWOX XPO1 ZMYM1

Column: develop-152-204735-TableS1.xlsx-Week_7-Unnamed_17
Genes (187): ABCA8 ADAM12 ADAM23 ADARB2 ADGRB3 ADGRG6 ADGRL2 ADGRL3 ADGRV1 AFAP1L2 AKT3 ALK ANK2 ANKRD50 AOPEP AP1S2 APBA1 ARHGAP42 ARNT2 ASAP1 AUTS2 BCHE BCL2 BNC2 C3orf70 CADM1 CALD1 CDH19 CDH2 CDH6 CELF2 CEMIP2 CEP85L CHD7 CHD9 CLASP1 COL20A1 COL25A1 COL4A2 COL5A2 CRB1 CREB5 CTH DISC1 DLG2 DMD DNAJC1 DOCK10 DOCK5 DPP10 DST EDNRB EGFLAM EIF4G3 ERBB4 EYA1 FBXL7 FOXP2 FRMD3 FRMD4A FRMD5 FRMD6 GAB1 GAREM1 GAS7 GFRA1 GLI3 GNG2 GPM6B GRID2 GRIK2 GRIK3 GULP1 HAND2 HMGA2 HS3ST4 HS6ST2 HSP90AA1 HSPA1A HSPA1B HSPB1 HSPE1 IGSF11 IGSF9B IL1RAPL1 INSC ITGA1 ITGA4 JAZF1 KALRN KCNH8 KCNK2 KHDRBS3 KIF13B LAMA4 LHFPL2 LPCAT2 LRRC4C LRRTM4 LSAMP MAP3K1 MAP4K4 MAP4K5 MAPRE2 MDGA2 MEF2C MEGF10 MMP16 MMP17 MOXD1 MVB12B NCAM2 NELL2 NFIA NID1 NIN NKAIN3 NLGN1 NLGN4X NOTCH1 NOVA1 NOX4 NRXN1 PCDH17 PCDH9 PCSK2 PCSK5 PDE4B PDE4D PDE7B PDZRN3 PHLPP1 PHOX2B PLCB1 PLCB4 POSTN PPFIBP1 PREX1 PRKCA PRKCE PRKD1 PTEN PTPRJ PTPRZ1 QKI RALYL RBMS3 RFTN2 RNF130 RNF150 ROBO2 ROR1 RUNX1T1 SASH1 SCN9A SEPTIN7 SGCD SHC4 SHISA9 SLC35F1 SLITRK6 SNTB1 SORCS1 SPTBN1 ST3GAL6 ST6GALNAC3 STARD13 TBX2 TENM3 TGFB2 TGFBR2 THSD7A TIAM1 TMEM131L TMEM178B TNFRSF19 TNIK TOX TRHDE TTC28 TUBA1A VIM WWTR1 ZEB1 ZEB2 ZFHX4 ZNF536

Column: develop-152-204735-TableS1.xlsx-Week_7-Unnamed_21
Genes (185): AAK1 ACTA2 ACTN1 ADAMTS12 ADAMTSL1 ADAMTSL3 ADCY5 ADGRA2 ADGRB3 ADGRL2 ANO1 ANOS1 ARHGAP28 ARHGAP6 AUTS2 BCHE BICC1 BNC2 BOC CACNA1C CACNB2 CALD1 CCBE1 CDH11 CDH8 CDON CELF2 CEP112 CHRM2 CHRM3 CLMP COL14A1 COL16A1 COL1A1 COL1A2 COL21A1 COL23A1 COL3A1 COL4A1 COL4A2 COL4A5 COL5A1 COL5A2 COL6A1 COL6A2 COL6A3 COL8A1 COLEC12 DDR2 DLC1 DLG2 DOCK9 DYNC2H1 EDIL3 EDNRA EFNA5 ELN EMILIN1 EML4 EPB41L2 FAM110B FAT3 FAT4 FBN1 FBN2 FBXL7 FGFR1 FHL1 FKBP10 FLNA FLRT2 FMNL2 FN1 FOXP2 FRMD4A GAB1 GHR GLI2 GLI3 GPC3 HMCN1 HPSE2 IL1RAPL1 IL1RAPL2 IQGAP2 IRAG1 ITGA8 ITGA9 ITPR1 KCNN2 KCNT2 KIF26B KLHL29 LAMA2 LAMA4 LAMB1 LDB2 LDLRAD4 LRP1 LRP1B LTBP4 MCC MDFIC MEIS1 MEIS2 MRC2 MSRB3 NAV3 NEXN NFIA NFIB NID1 NPAS3 NR2F1 NRK NRP2 OGN PALLD PAPLN PBX1 PBX3 PCDH18 PCDH7 PDE1A PDE3A PDE5A PDGFRA PDGFRB PDZRN3 PEAK1 PGM5 PLAT PLCE1 PLSCR4 PLXDC2 PPFIA2 PPP1R12A PRDM6 PREX2 PRICKLE1 PRKD1 PRKG1 PTN PTPRD RARB RBPMS RDH10 RHOBTB3 ROR2 RORA RUNX1T1 SAMD5 SEMA3A SETBP1 SFMBT2 SFRP2 SGCD SGCZ SH3PXD2B SIPA1L2 SLC24A3 SLC8A1 SLIT2 SLIT3 SORBS1 SORCS2 SORCS3 SPARCL1 SPATS2L STARD9 SVIL TACC1 TGFBR3 THSD7A TMEM132C TMTC2 TPM2 TRPS1 TSHZ2 TTC28 VCAN ZEB1 ZFHX4 ZFPM2 ZNF385D

Column: develop-152-204735-TableS1.xlsx-Week_7-Unnamed_25
Genes (176): ADGRB3 ADGRL3 AFF3 AKAP12 AKAP6 AKT3 ALK ANK2 APBA1 ASTN2 ATL1 ATRNL1 BACH2 BCHE BCL2 BICD1 BNC2 CACNA2D1 CADM2 CADPS CCDC171 CCDC88A CDH13 CDH2 CELF3 CEP85L CHL1 CHRM2 CHRNA7 CLASP2 CNTNAP2 COL1A2 CPNE8 CRACD CREB5 CRMP1 CTIF CTNNA2 DCC DCLK1 DCLK2 DGKI DLC1 DLG2 DLGAP2 DMD DNM3 DOCK10 DOK6 DPP6 DPYD DPYSL3 DSCAM ELAVL4 EML5 ENOX1 EPHA7 ERBB4 ERC2 FBXL7 FGF13 FMN2 FRMD4A FRY GAB2 GABRB3 GAP43 GARNL3 GAS7 GNG2 GPR137C GRID2 GRIK3 GRK3 GRM8 HAND2 HIVEP3 HOXD3 HSPA1A IGSF9B KCNIP4 KCNQ5 KIF21A KIF5C LDLRAD4 LINGO2 LRRTM4 LSAMP MAGI2 MAP1B MAP2 MAPT MARK1 MDGA2 MEIS1 MICU3 MMP16 MPPED2 MTSS1 MYT1L NALF1 NAV1 NBEA NCAM2 NCOA7 NELL1 NELL2 NEXMIF NKAIN3 NLGN1 NLGN4X NRG1 NRP1 NRSN1 NRXN1 PBX3 PCDH9 PDE10A PDE4B PDZRN3 PHACTR1 PHOX2B PIK3R1 PLCL1 PLD5 PTPRG RALGDS RALYL RBMS3 RIMBP2 RIMS1 RIMS2 RUNX1T1 RYR2 SEMA6D SEPTIN6 SGIP1 SHISA9 SLC35F1 SLC5A7 SLC8A1 SLIT3 SNAP91 SOBP SORCS1 SOX11 SPIRE1 SRRM3 SRRM4 ST6GALNAC3 STMN2 SYN3 SYNPO2 SYT1 TENM2 THSD7A TIMP3 TMEM178B TNIK TOX TSHZ1 TSHZ3 TTLL7 TUBA1A TUBB3 TXNDC16 UNC5C UNC79 UNC80 VIM XKR4 XYLT1 ZEB1 ZEB2 ZNF536 ZNF804A

Column: develop-152-204735-TableS1.xlsx-Week_7-Unnamed_29
Genes (186): ACTB ACTG1 AGR2 AHNAK BCAP31 BSG CALR CANX CD63 CD81 CD99 CFL1 CHCHD2 CKB CLIC1 COX4I1 COX6A1 COXFA4 CST3 CUTA CYBA DDOST DSP EEF1A1 EEF1B2 EEF1G EEF2 EIF4A1 ERP29 FAU FLNA FTH1 FTL FXYD3 GAPDH GRN GSTP1 H1-10 H3-3A H4C3 HES1 HMGB1 HNRNPA1 HSP90AA1 HSP90AB1 HSP90B1 IGFBP2 IGFBP5 ITM2B ITM2C JUN KRT8 LAPTM4A LDHB LMAN2 MAGED2 MARCKS MDK MFAP2 MIF MLEC MYL6 NACA NDUFA13 NOP53 NPC2 NPM1 NUCLEOLIN OSTC P4HB PDIA3 PDIA6 PKM PPIA PPIB PSAP PTMA PTTG1IP RACK1 RAN RPL10 RPL10A RPL11 RPL12 RPL13 RPL13A RPL14 RPL15 RPL17 RPL18 RPL18A RPL19 RPL21 RPL22 RPL23 RPL23A RPL26 RPL27 RPL27A RPL28 RPL29 RPL3 RPL30 RPL31 RPL32 RPL34 RPL35 RPL35A RPL36 RPL36A RPL37 RPL37A RPL38 RPL39 RPL4 RPL41 RPL5 RPL6 RPL7 RPL7A RPL8 RPL9 RPLP0 RPLP1 RPLP2 RPN2 RPS10 RPS11 RPS12 RPS13 RPS14 RPS15 RPS15A RPS16 RPS17 RPS18 RPS19 RPS2 RPS21 RPS23 RPS24 RPS25 RPS26 RPS27 RPS27A RPS28 RPS29 RPS3 RPS3A RPS4X RPS5 RPS6 RPS7 RPS8 RPS9 RPSA S100A11 S100A6 SEC11A SERF2 SERPINH1 SOX2 SOX4 SPARC SPCS2 SRP14 SRSF3 SSR2 SSR4 STMN1 TECR TIMP1 TMA7 TMBIM6 TMSB10 TMSB4X TPT1 TRIM28 TUBA1B TUBB TUBB4B TXNIP UBA52 UBB ZFP36L1 ZFP36L2

Column: develop-152-204735-TableS1.xlsx-Week_9-Unnamed_1
Genes (185): ABCC9 ABI3BP ADAM33 ADAMTS12 ADAMTS19 ADAMTS2 ADAMTSL1 ADAMTSL3 ADGRA2 ADGRD1 ANTXR1 ARHGAP10 ARHGAP28 ARHGAP6 ASAP1 BICC1 BNC2 BOC C1orf54 CACNA1C CACNB2 CALD1 CDH11 CLMP CMYA5 COL12A1 COL14A1 COL16A1 COL1A1 COL1A2 COL21A1 COL3A1 COL4A2 COL4A5 COL5A1 COL5A2 COL6A1 COL6A2 COL6A3 COLEC12 DCN DDR2 DENND2A DENND2B DLC1 DNM1 EGFR EHBP1 ELN EMILIN1 EPB41L2 FAM110B FAT4 FBLN1 FBN1 FBN2 FBXL7 FGF2 FGF7 FGFR1 FHL1 FKBP10 FLRT2 FN1 FNDC3B FOXP2 FREM1 FRMPD4 FSTL1 GAB1 GHR GLI2 GLI3 GLT8D2 GPC3 GPCPD1 GRK5 GUCY1A1 GUCY1B1 GXYLT2 HPSE2 IL1RAPL1 IRAG1 ITGA8 ITGA9 ITPR1 KIRREL1 LAMA4 LAMB1 LDB2 LHFPL6 LIFR LOXL2 LRP1 LRRC17 LTBP4 MALRD1 MAP2K6 MAP3K20 MAST4 MATN2 MCC MDFIC MEIS2 MEST MRC2 MYOF NAV3 NEXN NFIA NFIB NFIX NID1 NR2F1 NREP NRK NRP1 OGN PARVA PBX1 PBX3 PCDH7 PDE3A PDE5A PDGFRA PDGFRB PDLIM3 PDLIM7 PDZRN3 PEAK1 PGM5 PID1 PIEZO2 PLAGL1 PLCL1 PLEKHH2 PLSCR4 PLXDC2 PPP1R12A PRDM6 PREX2 PRICKLE1 PRICKLE2 PRKG1 PRSS23 PTCH2 RBMS2 RBPMS RHOBTB3 ROR2 RORA RUNX1T1 SCN7A SEC24D SEMA3A SETBP1 SFMBT2 SGCD SH3BGRL SH3PXD2B SLC24A3 SLC9A9 SLIT2 SPARC SPARCL1 SPATS2L STAMBPL1 STARD9 STK3 SULT1E1 SVEP1 TCF7L1 TGFBR3 THSD4 TMEM132C TMTC2 TNS1 TRERF1 TSHZ3 TTC28 VCAN VPS13B VSTM4 ZFPM2 ZNF385D

Column: develop-152-204735-TableS1.xlsx-Week_9-Unnamed_5
Genes (180): ADK AFF1 AGR2 ALCAM ANXA1 ANXA2 AQP3 ARHGAP8 ARID5B ARPC2 ASCC3 ATP8B1 BCAM BCL11A BMP3 BMPR1B C1GALT1 CACHD1 CCSER1 CDC14B CDH1 CELSR1 CERS6 CFH CFTR CHD3 CHST9 CLINT1 CMIP CMTM7 CNTN4 CNTNAP3 COBLL1 COL4A5 CSMD1 CUX1 DHRS3 DOCK1 DSC2 DSG2 DSP EDARADD EHF ELF1 ELF3 ELL2 ESRP1 ETS2 EXPH5 FAF1 FGFR2 FGFR3 FHIP1A FHIT FRAS1 FRMD4B FRRS1 GALNT7 GLIS3 GLUD1 GPD2 GRHL2 HIF3A HMGA2 IGFBP2 IKZF2 IMMP2L IQGAP1 IRAG2 ITGB4 ITPR2 KANK1 KIAA1217 KIAA1671 KLF5 KRT15 KRT19 KRT8 LAMA3 LAMA5 LAMB3 LMO4 LMO7 LNX1 LPP LRP4 LYPD6B MAML2 MAOA MAP3K5 MAST4 MCTP2 MECOM METAP1 MLLT3 MPP7 MRTFB MTUS1 MYH14 MYO1D MYOF NAALADL2 NDFIP2 NEBL NECTIN1 NEDD4L NHSL3 NPNT NRXN3 NTN1 NXN PARD3 PATJ PAX9 PDE4D PDLIM1 PERP PITX1 PKP4 PLEKHA7 PLEKHG1 POF1B PPFIBP2 PPL PPM1L PPP1R13L PRELID2 PRKCH PRKCI PRKX PTPN13 PTPN14 PTPN3 PTPRZ1 RAC1 RAD51B RASSF6 RBBP8 RBM47 REPS1 RNF144B RNF43 RREB1 SACK1B SAMD12 SAT1 SDC1 SERINC5 SIM2 SIPA1L3 SKAP2 SLC1A1 SLC1A3 SLC2A1 SMAD3 SORL1 SOX6 SP100 STK38 STK39 STON2 SUSD4 SUSD6 SVIL SYNE2 TACSTD2 TESK2 THRB THSD4 TMPRSS4 TP63 TPD52 TRIM2 UST YAP1 YBX3 ZBTB7C ZFP36L1 ZHX2 ZNRF3

Column: develop-152-204735-TableS1.xlsx-Week_9-Unnamed_9
Genes (186): ABCC3 ADAM28 ADCY2 AFF1 AGR2 ANKRD30BL ANXA3 ANXA4 ARFGEF3 ARGLU1 ARHGAP18 ARHGAP29 ARHGAP8 ARHGEF28 ARHGEF38 ARID5B ARSJ ASPH ATP11B ATP13A3 ATP8B1 B4GALNT3 BAIAP2L1 CADPS2 CAMK2D CAMKMT CARMIL1 CCDC125 CD2AP CD47 CDC42SE2 CDK6 CELSR1 CHKA CLDN18 CLIC6 CLINT1 COBLL1 COL27A1 CUX1 CXADR CYSTM1 DAPK1 DCDC2 DDAH1 DEPTOR DNM2 DRAM1 EGLN3 ELAPOR1 ELF1 ELF3 ENOSF1 ETNK1 FAM107B FAM149A FAR1 FARP1 FHIT FN3K FOXP1 FRAS1 FRK FUT8 FUT9 GALNT13 GALNT7 GATA6 GBE1 GCNT1 GMDS GNAQ GPR39 GRAMD2B GRB14 GRHL2 HIF3A HNF4G HPN IGFBP2 IMPA2 ITPR3 KCNJ3 KIAA1217 KLF5 LARGE1 LGR4 LLGL2 LMO4 LMO7 LMX1B LPP LRBA LRP5 LYPD6B MACC1 MAGI1 MAP3K5 MBNL1 MECOM MLLT3 MOB3B MUC1 MUC5AC MYO10 MYO5C MYO6 MYRF NDRG1 NEBL NHSL3 NTN1 NUDT4 OSBPL10 PACSIN2 PATJ PDCD4 PDGFC PGCKA1 PHACTR2 PIK3C2G PKHD1 PLCH1 PLEKHA5 PLEKHA7 PLS1 POF1B PPARG PPFIBP2 PPM1H PPM1L PRAG1 PRDM16 PRELID2 PTPRD PTPRK RALGAPA2 RAPGEF5 RASSF6 RBFOX1 RBM47 RERGL RGL3 RNASET2 RNF43 ROR1 ROR2 RPS6KA2 RREB1 RUNX1 SAMD12 SAT1 SEMA3D SEPTIN9 SH3RF1 SH3RF2 SHH SIPA1L1 SLC12A2 SLC26A9 SLC2A1 SLC38A11 SLC41A2 SLC44A3 SOS1 SPINK1 STK38L STYK1 SULT1C2 SYTL2 TBC1D4 TC2N THRB TJP2 TMPRSS4 TOX3 TPD52 TTC6 TXNIP UGT8 UMAD1 UNC13C USP53 VAV3 VSIG1 ZDHHC14

Column: develop-152-204735-TableS1.xlsx-Week_9-Unnamed_13
Genes (181): ABCA8 ACSS1 ADAM23 ADGRB3 ADGRG6 ADGRL2 ADGRL3 ADGRV1 AKT3 ANKRD44 ANKRD50 ANTXR1 AP1S2 APP ARAP2 ARHGAP42 ARHGEF26 ARNT2 ATP1A2 ATP8A1 BCHE CALD1 CDH19 CDH2 CDK14 CECR2 CELF2 CEMIP2 CERT1 CHD7 CHL1 CHPT1 CLASP2 COL18A1 COL20A1 COL25A1 COL28A1 COL5A2 COL8A1 CRISPLD1 CTNNA3 DGKB DISC1 DNAJC1 DOCK10 DOCK5 DOK6 DPP10 DST EDNRB EGFLAM ELOVL2 EPB41L2 ERBB3 ERBB4 EYA1 FBN2 FBXL7 FIGN FRAS1 FRMD5 GAB1 GABRA2 GABRB1 GAS7 GFRA1 GNG2 GPM6B GRID2 GRIK3 GULP1 HAND2 HMGA2 HS6ST2 HYCC1 IGSF11 IL1RAPL1 ITGA1 ITGA2 ITGA4 KCNH8 KCNK2 KHDRBS3 KIF13A LAMA1 LAMA2 LMO3 LPCAT2 LRRC4C LRRTM3 LRRTM4 LSAMP MAP2 MAP3K1 MAP4K3 MAP4K4 MAP4K5 MAPRE2 MDGA2 MEF2C MEGF10 MEGF9 MPPED2 NELL2 NFIA NID1 NKAIN2 NKAIN3 NLGN1 NLGN4X NOVA1 NOX4 NRXN1 NRXN3 OLFML2A PARD3B PCDH17 PCDH9 PCGF5 PCSK5 PDE4B PDE7B PIP4K2A PLCB4 POLR2F PPFIBP1 PRIMA1 PRKCA PRKD1 PTEN PTPRJ PTPRM PTPRZ1 PYGB QKI RASSF4 RB1 RBMS3 RETREG1 RFTN2 RNF150 ROR1 RORB SASH1 SCN9A SECISBP2L SGCD SHC4 SHISA9 SLC35F1 SLITRK6 SNTB1 SORCS1 SOX10 SOX5 ST3GAL6 STAC STARD13 SV2B TANC1 TBX2 TCF4 TENM3 TET1 TFDP2 TGFB2 TGFBR2 THSD7A TMEM178B TOX TRHDE TRPM3 VCAN VIM WIPF1 WWTR1 ZEB2 ZFHX4 ZNF536 ZNF804A ZNF804B

Column: develop-152-204735-TableS1.xlsx-Week_9-Unnamed_17
Genes (190): ADGB AGBL4 AGR3 AK7 AK8 AK9 ANKFN1 ANKMY1 ANKRD45 ARMC3 ATP2C2 BBOF1 C11orf16 C5AR1 C6orf118 C7orf57 CAPS CAPSL CCDC13 CCDC146 CCDC17 CCDC170 CCDC187 CCDC30 CCDC39 CCDC40 CCDC60 CCDC81 CD38 CDHR3 CDHR4 CDS1 CEP126 CEP83 CFAP100 CFAP144 CFAP157 CFAP206 CFAP210 CFAP221 CFAP251 CFAP299 CFAP43 CFAP44 CFAP45 CFAP46 CFAP47 CFAP52 CFAP53 CFAP54 CFAP57 CFAP61 CFAP65 CFAP69 CFAP70 CFAP73 CFAP74 CFAP77 CFAP91 CFAP95 CFAP96 CIBAR2 CIMAP3 CIMIP1 CLXN CNTRL CRACDL CROCC2 CSPP1 CSTPP1 DAW1 DCDC1 DLEC1 DNAAF1 DNAAF11 DNAAF4 DNAH10 DNAH11 DNAH12 DNAH2 DNAH3 DNAH5 DNAH6 DNAH7 DNAH9 DNAI1 DNAI2 DNAI3 DNAI4 DNAI7 DOC2A DRC1 DRC3 DRC7 DRC9 DTHD1 DYNC2H1 DYNC2I1 DYNLRB2 DYNLT5 DZANK1 EFCAB12 EFCAB6 EFHC1 EFHC2 ENKUR ERICH3 FAM227A FANK1 FHAD1 FRMPD2 HYDIN IFT38 IFT54 IFT56 IQCH IQUB KATNIP KCNE1 KIAA0825 KIAA2012 KIF27 KIF6 LDLRAD1 LMNTD1 LRGUK LRP11 LRRIQ1 MAP3K19 MIPEP MLF1 MNS1 MOK MS4A8 MUC16 MUC4 NEK10 NEK11 NEK5 NME5 NPHP1 ODAD1 ODAD2 ODAD4 ODF2L PACRG PLCH1 PPIL6 PPP1R42 RAB36 RABL2B RFX2 RFX3 RGS22 ROPN1L RP1 RPGR RSPH1 SAXO2 SERPINI2 SPAG16 SPAG17 SPAG6 SPAG8 SPATA17 SPATA18 SPATA6L SPEF2 STK33 SYTL3 TCTN1 TEKT1 TMC5 TMEM231 TMEM232 TMEM67 TOGARAM2 TSGA10 TTC21A TTC29 TTLL10 TTLL5 TTLL9 ULK4 VWA3A VWA3B WDR49 ZBBX ZMYND10 ZNF440

Column: develop-152-204735-TableS1.xlsx-Week_9-Unnamed_21
Genes (173): ADGRB3 ADGRL3 AKAP12 AKAP6 AKT3 ALK ANK2 AOPEP ATP11A ATP6V0A1 ATP8A1 ATRNL1 AUTS2 BASP1 BCL2 BICD1 BNC2 CACNA1B CACNA2D1 CADM1 CADM2 CADPS CAMK4 CAMTA1 CCBE1 CCDC171 CCDC88A CDH2 CECR2 CELF3 CELF4 CEP170 CHD7 CHRNA7 CLASP1 CLASP2 CNTNAP2 CNTNAP4 CRACD CRMP1 CTNNA2 CTNND2 CTTNBP2 DGKI DLG2 DLGAP2 DNAAF9 DNM3 DOCK10 DOCK4 DPF3 DPP6 DPYD DPYSL2 DPYSL3 DPYSL5 DSCAM DYNC1I2 EBF3 ELAVL3 ELAVL4 EML5 ENOX1 EPHA7 ERC2 FAM163A FGF13 FMN2 FNBP1L GAB2 GABRB3 GAP43 GARNL3 GFRA2 GLCE GNAO1 GPC6 GPR137C GRIK3 GRK3 GSE1 HDAC9 JAKMIP2 JARID2 KALRN KCNH7 KCNIP4 KCNQ2 KCNQ5 KIDINS220 KIF1B KIF21A KIF5C KMT2A L1CAM LHFPL3 LINGO2 LSAMP LUC7L3 MACO1 MAGI2 MAML3 MAP1B MAP2 MAP6 MAPT MAST1 MEIS1 MTCL3 MYEF2 MYO9B MYT1 MYT1L NCAM1 NCAM2 NCOA7 NELL2 NFASC NOL4 NRSN1 PAFAH1B1 PHACTR1 PLD5 PLXNA2 PLXNA4 PTBP2 PTCHD4 PTPRG PTPRS RAB3C RALYL RAPGEF6 RBMS3 RHBDL3 RIMBP2 RTN3 RUFY3 RYR2 SEMA6D SENP7 SEPTIN6 SGIP1 SGSM1 SLC8A1 SLIT1 SLIT3 SNAP91 SOX4 SPTAN1 SRGAP3 SRRM3 SRRM4 SSBP3 STMN2 STXBP1 SYN2 SYT1 SYT14 TCF4 TCF7L2 TMEM178B TNPO1 TNRC6C TRIO TUBA1A UNC5C UNC80 XKR4 XYLT1 ZEB1 ZMIZ1 ZNF536 ZNF704

Column: develop-152-204735-TableS1.xlsx-Week_9-Unnamed_25
Genes (188): ABCB1 ABLIM2 AKAP6 AKT3 ALK ANK2 ANO6 APBA1 APC ARHGAP21 ARHGAP22 ARHGAP26 ARPP21 ASTN1 ASTN2 ATP11A AUTS2 CACNA1B CACNA1C CADM2 CAMK4 CAMTA1 CCDC88A CDH12 CDH2 CECR2 CELF3 CELF4 CHGA CHRM2 CHRM3 CHRNA3 CHRNA7 CLASP1 CLASP2 CNGB1 CNTNAP2 CNTNAP5 CRACD CREB5 CRMP1 CTNNA2 CYRIB DCLK1 DGKB DGKI DLG2 DLGAP2 DMD DNER DNM1L DOCK3 DPP6 DPYD DPYSL2 DPYSL3 DSCAM DYNC1H1 DYNC1I2 ELAVL3 ELAVL4 EML5 EML6 ENOX1 EPHA6 ERC2 ETV1 FAM163A FAR2 FGF14 FHOD3 FMN2 GAB2 GABRB3 GAL GAP43 GARNL3 GNAO1 GPR137C GRK3 HECW1 HERC1 HS6ST3 ISLR2 ITGB8 JAZF1 KATNAL1 KAZN KCNB2 KCNIP4 KCNQ3 KCNQ5 KCNT2 KIDINS220 KIF1A KIF1B KIF21A KIF26A KIF5C KLHL13 L1CAM MAP1B MAP2 MAPK10 MAPT MAST1 MCF2L2 MYO5A MYRIP MYT1L NAV2 NAV3 NBEA NCAM1 NCAM2 NCOA7 NDFIP1 NFASC NMNAT2 NOS1 NPY NRCAM NRG1 NRG3 NSG2 NTNG1 NWD2 OPRM1 PAM PCBP3 PCDH15 PCLO PLEKHA6 PPFIA2 PRPH PTPRK PTPRN2 PTPRR RAB3C RAPGEF6 RBFOX2 RBMS3 RET RIMBP2 RIMS1 RIMS2 RTN1 RUNDC3B SCG2 SCN2A SCN3A SCN5A SEMA3C SEMA6D SGIP1 SLC4A8 SLC8A1 SLIT3 SNAP91 SNX7 SORCS2 SORCS3 SPTAN1 SRGAP1 SRRM3 ST6GALNAC3 STMN2 STMN4 SYN2 SYT1 SYT14 SYT9 TBX3 TCF4 TENM4 TMEFF2 TMEM108 TNS3 TPST1 TRIO TUBA1A UCHL1 UNC5C UNC5D UNC79 UNC80 VIP XPR1

Column: develop-152-204735-TableS1.xlsx-Week_9-Unnamed_29
Genes (187): AKAP6 ALK ANK2 ANK3 ANKS1B APC ARHGAP26 ARHGEF28 ASTN2 ATP11A ATP6V0A1 ATRNL1 BASP1 BICD1 BNC2 CACNA1B CACNA1E CACNA2D1 CADM1 CADPS CAMTA1 CASZ1 CCBE1 CCDC171 CDH13 CDH6 CELF4 CHL1 CHRM2 CHRNA7 CLASP2 CNTN5 CNTNAP2 CNTNAP4 COG5 CPE CPNE8 CRACD CTNNA2 CTNND2 DAAM1 DCC DCLK1 DCX DGKI DLG2 DLGAP2 DNM3 DOCK3 DPF3 DPP6 DPYD DPYSL2 DPYSL3 DSCAM ELAVL4 EML5 EPHA5 ERC2 FAM163A FGF13 FMN2 FRMD4A FRY FSTL5 GAB2 GABRB3 GAP43 GARNL3 GFRA2 GNAO1 GPR137C GRIA1 GRIA2 GRID1 GRK3 GRM8 GUCY1A1 HIVEP3 INPP5F KALRN KCNH7 KCNMA1 KCNQ2 KCNQ5 KIF1B KIF21A KIF5C KSR2 LINGO2 LRFN2 LRRTM4 LSAMP LUZP2 MACROD2 MAGI2 MAP1B MAP2 MAP7 MAPT MEIS1 MYT1L NALF1 NBEA NCAM1 NCAM2 NCOA7 NELL1 NELL2 NFASC NMNAT2 NRG1 NRSN1 NRXN2 NUP93 OLFM3 PAK3 PCLO PCNX2 PCSK1N PDE4D PHACTR1 PLD5 PLPPR5 PLXNA2 PLXNA4 PPFIA2 PPM1E PPP2R2B PRKG1 PTPRG PTPRS RAMP1 RAPGEF6 RBMS1 RGS7 RIMBP2 RIMS1 RIMS2 RTN1 RTN3 RUNDC3B RYR2 SCG5 SCN2A SCN3A SEMA6D SEZ6L SGIP1 SLC44A5 SLC5A7 SLC8A1 SLIT3 SNAP91 SORCS3 SPTAN1 SRRM3 SRRM4 STMN2 STMN4 STXBP1 SV2C SYN2 SYN3 SYNPO2 SYT1 SYT11 SYT14 TAFA2 TAFA5 TENM2 TNPO1 TRIO TSHZ3 TSPAN7 TUBA1A TUBB2A TUBB3 UCHL1 UNC5C UNC79 UNC80 VAT1L XKR4 XKR6 XYLT1 ZNF804A

Column: develop-152-204735-TableS1.xlsx-Week_9-Unnamed_33
Genes (186): ABCA1 ABCA8 ABCD3 ADAM23 ADAMTS17 ADAMTS9 ADGRB3 ADGRG6 AFAP1L2 AHRR AOPEP ARHGAP15 ARHGAP26 ARHGEF10 ARHGEF26 ATP1A2 BCL2 BTD C1orf198 CDH19 CELF2 CEP85L CHL1 CLSTN2 CNN3 CNTN6 COL14A1 COL16A1 COL18A1 COL1A1 COL1A2 COL2A1 COL4A1 COL4A2 COL5A1 COL5A2 COL5A3 CSGALNACT1 CTNNAL1 DAG1 DHH DHRS3 DIP2B DLEU7 DMD DOCK5 DOK6 DST EGFL8 EGFLAM EHBP1 EPHA5 ERBB3 EVI5 FIGN FLRT3 FRMD3 FRMD4A FRMD5 FSTL5 GAB1 GAS2L3 GASK1B GFRA3 GNG2 GPM6B GRIK2 GULP1 HDAC4 HMGA2 HSPA12A HSPG2 ID2 IGSF11 IL1RAPL1 INSC ITGA1 ITGA2 ITGA4 ITGA6 ITIH5 KIRREL3 KLHL29 LAMA2 LAMA4 LAMB1 LAMC1 LGI4 LMTK1 LRRTM4 MAP3K4 MAP4K4 MAP4K5 MAPRE2 MARCKS MATN2 MDGA2 MEGF10 MOXD1 MPZ NAV2 NEK6 NIBAN1 NID1 NID2 NKAIN2 NKAIN3 NR4A2 NRP2 NRXN1 NRXN3 NTRK2 NTRK3 OLFML2A OLFML2B P2RX7 PALLD PARD3B PCDH9 PCSK5 PDE7B PDZRN3 PLEKHA4 PLP1 PLXDC2 PMP22 POLR2F PPP2R2B PREX1 PRKCA PTPN12 PTPRJ PTPRZ1 QKI RAI14 RASGEF1C RELN RGCC RHOJ RNF130 RNF150 S100B SAMHD1 SCN7A SECISBP2L SEMA3B SEMA3C SESN3 SH3D19 SH3PXD2B SHC4 SIPA1L2 SLC35F1 SLIT2 SLITRK2 SNTB1 SORBS1 SORCS1 SOX10 SPARC SPTBN1 SRGAP2 SRGAP2C STARD13 STARD9 STOX2 TEAD1 TENM3 TGFBR2 TGFBR3 THSD7A TMEM132B TMOD2 TOX TRPM3 TSPAN18 TTYH1 USP53 UST UTRN VGLL3 VIM WWTR1 XKR4 ZEB2 ZNF536

Column: develop-152-204735-TableS1.xlsx-Week_9-Unnamed_37
Genes (184): ABCA8 ACTA2 ADAMTS9 ADAMTSL1 ADGRA2 ADGRB3 ADGRG6 ADGRL3 AFF3 AKAP12 AKT3 ALK ANK2 ANTXR1 AP1S2 APBA1 ATRNL1 BCHE BICD1 BNC2 CACNA2D1 CADM2 CADPS CAMK4 CCDC88A CD200 CDH19 CDH2 CELF4 CHL1 CHRM2 CHRNA7 CHSY3 CNTNAP2 COL18A1 COL1A2 COL25A1 COL5A2 CREB5 CSGALNACT2 CTNNA2 CTTNBP2 DCLK1 DDR2 DGKB DLC1 DLG2 DLGAP2 DOCK10 DPP10 DPYD DPYSL3 DSCAM DST EDNRB ELOVL2 EML5 ENOX1 EPB41L2 EPHA6 EPHA7 ERBB4 ERC2 ETS1 EYA1 FAM163A FBN1 FBN2 FBXL7 FGF13 FHOD3 FLNA FN1 GABRA2 GHR GNAO1 GRIK3 GULP1 HAND2 HOXD3 HS6ST3 ITGA1 KCNH8 KCNIP4 KCNK2 KCNQ5 KCNT2 KHDRBS3 KIF5C LAMA2 LAMA4 LDB2 LDLRAD4 LRRC4C LRRTM4 LSAMP LUZP2 MAP2 MAPRE2 MDGA2 MEF2C MMP16 MMP2 MPPED2 MYT1L NAALAD2 NAV3 NCAM2 NCOA7 NEGR1 NELL1 NELL2 NFIX NID1 NKAIN2 NKAIN3 NLGN1 NLGN4X NMNAT2 NOX4 NREP NRG1 NRXN1 PBX3 PCDH17 PCDH9 PCLO PCSK5 PDE4B PHACTR1 PIEZO2 PLCB1 PLSCR4 POSTN PPFIBP1 PRTG PTN RAB3C RALYL RECK RFTN2 RIMBP2 RIMS1 ROBO2 RUNX1T1 RYR2 SEMA6D SFMBT2 SGCD SGIP1 SHISA9 SLC35F1 SLC8A1 SLIT3 SNAP91 SNCA SORCS1 SRRM4 STAC SYN2 SYN3 SYT1 TBX3 TCF4 TENM3 TGFB2 THSD7A TIMP3 TMEM178B TMEM45A TRHDE TRPM3 UNC5C UNC5D VIM WASF1 XYLT1 ZEB1 ZEB2 ZFHX4 ZNF521 ZNF536 ZNF804A ZNF804B
